Gene lists read by software from the paper's tables and supplementary files (Rummagene). Names were converted to human gene symbols, whatever the organism studied; row order is not kept.

Genes (1852): MDH2, RALY, PSMD2, TCEA1, FABP5, MEA1, THOP1, DNAJA3, SNRPD2, CCT3, ATP5PO, PSMB4, AFTPH, COPS5, DCTN2, XRN2, ADNP, PSME2, SSR4, AKR7A2, HSPA9, DNAJA1, GINS3, SH3GLB1, SNX3, IQGAP1, AK2, CHMP4A, SH3GLB2, ZC3HAV1, TSFM, TMSB10, RTN4, HARS1, VPS37C, MAPK1IP1L, MCCC2, RPS20, HMGB2, SETD7, CLTC, SRRM1, SYF2, SLTM, YWHAZ, FHOD1, PPP6R3, ERC1, NOP16, FKBP15, NOL8, FAM50A, PPIF, ATP5PF, RECQL, SGTB, ATXN2L, CCT2, PSMB6, PATL1, BAG6, OLA1, RRP15, FHL3, PSPC1, VCPIP1, EIF1, RWDD4, OSTF1, ALDOC, WBP2, FSCN1, PHACTR2, MXRA7, CBX3, PMM2, SFPQ, TAGLN2, FAM114A1, CUEDC1, PHLDB1, RPS25, SRSF4, DAG1, EIF3L, OCIAD1, MKI67, CLIC4, RAD23B, LTV1, BCCIP, ARPC2, RNASET2, HLA-A, GSTO1, DDRGK1, RBBP4, DDX19A, ADA, CDK12, SRP9, NELFB, CCDC117, GLO1, MRRF, WWTR1, NUDC, XRCC6, CCT8, FXR1, RAB14, CCDC174, HEBP2, SUGP2, COPB1, HNRNPL, DNAJA2, KPNA1, RRP12, CDKN2AIP, SNRPA1, DNAJC12, PPP2R1A, VIM, LYSMD2, LDLR, RPS6, APEX1, SUMO2, ATP5F1B, HNRNPF, ATIC, GMPS, NOL7, CALB2, USP36, NCOA5, NUP214, ATP5F1A, CDC42EP5, RPS5, GPBP1L1, ACLY, CHTF8, ARFGAP3, ANP32B, EIF4B, EPB41L1, GTF2F1, MARK2, COTL1, ALDH7A1, TRMT1, PSMC1, RPL11, LAMTOR5, CHMP2B, KGD4, HMGN1, PRKAR1A, ZRANB2, RPL29, SEC16A, PPFIA1, ZDHHC5, HSP90AB1, RPRD1B, LZTFL1, ARHGEF5, C9orf78, DTNBP1, PUF60, GOLGB1, GNS, CBR1, ZC3H14, RAB11FIP3, PHRF1, MED4, FTL, FAM107B, HNRNPC, AIF1L, RWDD1, SHMT2, RPL24, LDHA, STAU1, NUP43, RPN1, SRXN1, H4C1, CNOT4, RRP1B, ARPC3, RPS16, THOC2, RBMXL1, PHACTR4, PNP, EWSR1, PSMC6, PPP1CA, SMG9, PPIB, NCOA2, CLSPN, POLR2I, PDHX, SSH1, ZCCHC9, AMPD2, KIAA1671, ARL6IP4, VAMP2, MCM2, S100A13, UCHL3, TRAFD1, PLCB3, C1orf122, KHSRP, CAPZA1, PGAM1, SUMF2, THRAP3, IPO5, DNAJB1, NONO, RTRAF, VGLL4, POLE3, VTI1B, RPLP2, GAPVD1, TIMM44, CMPK1, POLR1G, EIF2A, SLC9A1, HADHA, TSC22D2, KIF2C, STAM, ZWINT, ARHGEF18, CD2AP, DNTTIP2, MIF, PGM2, CEP85, ADAM17, TOX4, PTPN1, BRD4, VDAC1, BID, NAA10, EPPK1, TACC1, NOM1, RPL36, CNPY3, HTATSF1, ECHS1, MRPL49, PSMD11, CWC15, HBS1L, CTSL, SAFB, GRPEL1, ILF2, CREB1, NOPCHAP1, PLEKHO2, CC2D1B, RSRC2, CADPS2, PPP1CC, BMP2K, BZW2, MBNL1, ANXA6, SRSF1, PSMC4, PRDX2, FAH, TIMM50, SYNRG, COMMD9, ALDH9A1, GFUS, RRBP1, PCNP, RSL1D1, SF3B1, UQCRH, DRG1, GNL1, NHP2, NDUFS6, MAGED2, CBFB, ATP5IF1, LMO7, EPRS1, FLYWCH2, MTPN, ZNF148, TRMT61A, CRTC1, NPM1, RCC1, AHCYL1, CASC3, SFN, LAMTOR1, CUX1, ATP6V1B2, PTBP1, U2AF1, SZRD1, RAN, SLX9, RAB5C, EPN1, HNRNPA3, ZYX, SSB, LAMC1, WASL, OXR1, AHCTF1, SNW1, CNPY2, ZNF830, PSPH, EIF3B, TRIP11, ECH1, LASP1, EIF3G, EEA1, YTHDF3, BTF3L4, PRRC2A, RNF181, EML3, KTN1, C12orf43, MYH9, PAK1, SPTBN1, DDX17, PSMB7, PPP1R18, SOD1, CS, UMPS, EEF1B2, FAM114A2, PHPT1, PHC2, LMNB1, H1-3, ACADVL, DNAJC8, SH3KBP1, GCC2, NSFL1C, MFAP1, PPP6R1, PACSIN2, CD63, STX6, WDR1, NSRP1, ASNSD1, SMC1A, PPP1R14B, TRMT10C, STOML2, EBNA1BP2, PCBD1, RPL21, ESD, PGD, RPS8, DLGAP4, SEPTIN11, PDCD6IP, TXLNA, PPP1R9B, HSPB1, LARP1, SEC24C, MDC1, GRIPAP1, NDRG1, PSME1, RBMX, SART3, CTTN, EDC4, MECP2, GIGYF2, RTF1, USP6NL, WDR44, ARFIP1, NOP14, EPB41L5, PDIA6, SART1, CKS1B, CRKL, MAX, NUP98, CALML3, PPP1R10, NUP42, TOP2B, ARF5, DHX15, LMNA, TIPIN, GRN, SMARCA5, AVEN, MRPL40, STRAP, GPRIN1, HIRIP3, ZNF768, EML4, ATF2, HUWE1, PDCD5, IMPA1, RPS3A, CFDP1, GATAD2A, CNOT3, PREP, CDC26, ATF1, PDS5B, HOOK3, RPRD2, TACC3, IWS1, C15orf40, CAST, ZNF326, PSMD6, IRF2BP2, PALM2AKAP2, PDS5A, CHMP5, LLPH, SMC4, ACAT1, ZNF638, EHBP1L1, TPP1, ITGA5, HNRNPAB, XTBD1, SLC39A10, SLAIN2, GAA, LRPAP1, RAB11FIP1, SLC25A24, ANKHD1, TFIP11, GTF2F2, CLNS1A, PGRMC2, RCC2, FSAF1, STK4, SF3A1, RPS28, RPS12, RPL6, MFF, LNPEP, CD99, NRF1, PSIP1, DR1, DBN1, SNAPIN, LETM1, SNX5, SRP72, ZPR1, GLOD4, RABIF, COX5B, GPATCH8, COL9A3, GPSM1, HNRNPUL1, FAM204A, JMJD1C, UBE2M, RABEP1, SURF6, PPIL3, PPIE, OCLN, WNK1, NENF, ATP5F1D, SLC4A1AP, CHMP4B, LENG1, UBQLN1, HMGA2, NUCB1, PFDN4, TFRC, VASP, FRMD4A, FLOT1, SNX1, TCEAL4, DHX9, AAK1, CDV3, POLR2D, HMGN5, PROCR, PRMT5, MIEN1, H1-4, FIP1L1, RPL13, DDX1, BOLA2, PYGL, SHANK1, G6PD, DYNC1LI2, NFATC2IP, XIAP, KCMF1, NAA38, LARP4B, MBD3, YWHAQ, SDC1, EIF4EBP1, DDX6, RBM6, S100A11, KPNB1, GOT2, FLNA, PDLIM5, TNFRSF10A, LGALS1, MAP7D3, PSMB3, CSE1L, GEMIN6, SLC7A6OS, RRS1, EIF4G3, FKBP10, ATP6V1F, BAG4, DUT, SAFB2, LAMP1, EFHD2, EHMT2, STX1A, OGFR, MRI1, ASNS, OXSR1, SIN3A, LRPPRC, PPP1R35, COA4, TXNL1, POLDIP3, PUS7, SNRPF, AKAP12, ILF3, PGK1, SMC2, PLBD2, TCF20, KHDRBS1, NHSL1, SDCBP, WAC, SDE2, BAD, IKBIP, DDAH1, DCPS, TXNDC5, XPNPEP1, ADH5, EEF2, PARK7, POLR1D, CSK, GLRX, RPS19, GRHPR, PDIA4, COPB2, RUVBL2, DDX5, GAP43, PNISR, RNF25, ARFGAP1, APRT, PPP1R7, TPM1, TRIP10, COX6B1, TFG, HCFC1, USP7, TLN1, MAN2B1, PNN, SERPINH1, FUBP3, CDC42EP2, NQO1, RPL8, CCDC97, DIABLO, PA2G4, TTLL12, YARS1, TPI1, PRPF31, NARS1, MED29, HSBP1, CAMSAP2, POP1, SPAG7, DHFR, TACC2, SNRPA, C9orf40, UBXN1, PCBP1, RNF113A, AARS1, APMAP, CDCA3, GLB1, URM1, FHL2, BUD13, ZC3H18, EP400, DYNC1LI1, TUBB4B, NUP35, CSRP1, ADK, ACIN1, NDUFS8, HSP90AA1, ABRACL, MCM6, BSG, LSM3, CENPF, BCAP31, NDUFV2, RRM2B, PLIN3, RCN2, MRPL54, CAPG, HDGF, RABL6, ASPH, UFM1, YTHDF1, RPAP3, PELP1, UBE2V1, CRELD2, MAP1B, ZNF593, PPM1G, CAD, MCM3, TCP1, MRFAP1, REEP5, UGDH, FLOT2, PAICS, NCAPH, TP53BP1, ABLIM1, PPP1R8, MYL6B, RNH1, POLR3G, CSTF2, NHERF1, UBL4A, LIN7C, HPCAL1, SNX6, LONP1, USP10, PSMB2, SERBP1, PDAP1, TFE3, ACTR3, PARP1, ARGLU1, PRPSAP2, MARCKSL1, BABAM1, GOLGA5, CDC5L, SPAG9, CRACD, RBM12B, NUCLEOLIN, HK1, PSMA1, SH3BP5L, SSBP1, RBM27, GNPNAT1, ECM1, DNAJB2, TRIM28, TPT1, TCERG1, LDHB, DNAJB6, SPRY4, STX12, RBM12, SUCLG2, RPS2, G3BP2, GORAB, TPM4, TJP1, ALDH18A1, CHMP1A, SLC4A7, RPL22, TAX1BP3, NIT2, PSAT1, DNAH8, HP1BP3, RAB11FIP5, CHAF1B, FGFR1OP2, RBPMS, SERF2, MYCBP, GRB2, GFPT1, RRM2, PACSIN3, NSUN2, ACAT2, EIF4ENIF1, MPHOSPH6, CCDC85C, PPP1R9A, NDUFV3, DDX27, CIAPIN1, ERCC6L, NIN, ZNF143, MRPL17, NPEPPS, GSKIP, GNPDA1, MTHFD1, RELCH, LEO1, MDH1, USO1, TUT4, FKBP3, E2F4, JUNB, SRC, C12orf57, TXN, ANXA4, DOHH, METTL14, RBM15, CAPRIN1, NUP93, IGF2R, OPTN, SF3B4, INPPL1, WRNIP1, GAPDH, NRBF2, CALU, TUFT1, HAUS6, SRSF6, PTPN23, PSMA4, LMNB2, GATC, NMT1, ELAVL1, ACTR1A, MTHFD1L, CCT5, OPLAH, REXO2, UBXN7, ERH, ARFGAP2, ZC3H11A, GANAB, SERPINE1, GOT1, NUSAP1, LRRC59, DDB1, PFKP, MIX23, PCMT1, CFL2, PPL, SND1, CCDC91, SH3BGRL, RNASEH2C, CDC42, PRRC2B, C1orf198, PSMC5, NUP50, HEXB, SLU7, LRBA, PCM1, TARS1, PDIA3, RTCB, CHP1, LSR, ABCE1, DEK, DNASE2, BCLAF1, EIF2S1, ATP6AP1, TIMM10, CAP1, OTUD6B, FNBP4, PRDX1, BCL9, PSMC3, CAPZB, DLAT, EIF4G2, EIF1AD, MAP7, EPB41L2, EDF1, LEMD2, COA7, RAB1A, HMGA1, NCOA3, YWHAE, MMP14, STX7, HSD17B10, ACOT7, EIF4H, TXLNG, GLRX5, RBX1, AKAP13, RPL38, YWHAG, NOLC1, TSC22D4, SNRNP27, TBC1D10B, USF2, SMARCA2, SRSF10, HNRNPM, BCL10, CAND1, MAST4, FAU, MAVS, UBAP2L, G3BP1, TOP1, EFTUD2, TIMM13, CISD2, PFDN1, PSMA5, ALYREF, PPA1, PABPC4, SF3A3, SCAF8, SIKE1, TMA7, RRM1, U2AF2, TXN2, CREBBP, LCP1, SET, ANXA1, PSMD13, RPL35, RAVER1, ANXA5, ANAPC16, DDI2, CNOT12, MTCL1, HSPA5, RPL23, GTF2E1, CUTA, TSLIG2, BANF1, YBX3, ISY1, GMFB, PHAX, HSPD1, CRYZ, HLA-B, CLIP1, PFN1, VTA1, ADRM1, ARPC5, TXNDC12, PRDX5, PRCC, AAMDC, NTMT1, SF3B3, ALCAM, PSAP, MIER1, CDK1, RUVBL1, MIA3, ATG3, RPS13, CDC42EP1, CFL1, OTUD5, RANGAP1, CWC25, ELAC2, HSPA1A, CPNE1, WARS1, PSMC2, RBM3, ZC3H8, AKAP9, KARS1, CTSD, PALM3, CCN1, MAP4K4, UQCRB, BLOC1S2, BLVRA, SPTAN1, GID8, SH3GL1, CCDC43, UBE2K, CTNND1, RCN1, ARID1B, LAP3, FASN, COPS4, GPD2, ARHGEF2, PBDC1, SF3A2, TAF7, PKP4, COPZ1, PKM, RBM10, CTNNA1, TWF1, ZFAND6, NCBP2, AGFG1, OGA, SORD, SNX12, SRFBP1, SNRPE, FAM32A, WNK2, PAFAH1B3, TMF1, OGDH, UTP14A, KIAA1143, PEPD, MRGBP, MRPL50, HMGN3, HINT1, TBCA, BICD2, NAPG, PABPC1, RILPL1, TOMM34, ACTB, NFYB, DIDO1, ARPC5L, GOLIM4, TSN, IDH1, MNAT1, HINT2, TMEM237, AIFM1, PRPF8, STMN1, GSPT1, CALCOCO2, HAUS1, SRSF9, C19orf25, CKAP4, SEC23B, NUCKS1, CCDC124, CRK, AHNAK, LRRC47, EEF1G, TTC1, COA6, ARHGEF16, HNRNPK, UBFD1, RPL7, ZNRD2, DPP3, BOD1L1, PSMA3, LRRFIP2, SLC39A6, RPS3, DDX21, TJAP1, PUM2, HSPA13, PRDX3, BIN1, CD2BP2, SQSTM1, NRGN, S100A6, HAT1, ETFA, HADHB, EIF3F, KIF2A, BCAS2, SLC4A2, BRD3, PRNP, DNPH1, BCAT2, LUC7L, GART, GPN1, CACYBP, RAD23A, KIAA1191, PIN1, PABPN1, HDLBP, SRP54, HSPA4L, CNN2, PHGDH, PUM1, PCNA, MRPS23, ETHE1, DFFA, STUB1, NUMB, RNPS1, ALDH1B1, NPC1, PPFIBP1, GRSF1, RSRC1, PHB2, IARS1, KNSTRN, SH3BGRL3, NHERF2, NES, U2SURP, ALDOA, PQBP1, UBAP1, ATP6V1E1, AHCY, TNIP1, PMPCB, SSR1, TIMM8B, GPALPP1, RSF1, CRACR2A, C1QBP, ATXN2, CAPNS1, FNBP1L, IMPDH2, FH, AKT1S1, RRP36, CORO1B, SPR, CLIP2, IGF2BP3, PTRHD1, CDC37, PGRMC1, CYRIB, PRRC2C, SYNCRIP, ARPC1B, PRPF6, RPS15A, MPHOSPH8, NDUFA5, RAMAC, EIF5, MRPS31, ERP29, DNAJC9, POMP, SLIRP, NDUFS4, OTUD4, ERICH5, MTAP, LSM8, CANX, ATP1A1, ZGPAT, CAT, TERF2IP, LZIC, HGS, FTSJ3, GDI2, ACTBL2, TSC22D1, NFU1, DDX42, TRA2B, BSDC1, BAG2, MED10, OAT, TGFB1I1, RPL10A, CLINT1, IFI16, AK4, TRNT1, BTF3, ITGAV, SPINT1, CCDC86, UPF3B, CHCHD4, ACTN1, C1orf52, NUDT9, CCAR1, WDR33, FKBP4, RPL7A, ENSA, GSTP1, SON, NDE1, MANF, NAT10, SHC1, PDLIM2, ZNF706, COPS8, DRAP1, SLC1A5, RPL27, GOLGA3, ZNF207, XRCC5, EIF3M, PHB1, NUDCD1, ZCCHC8, SSRP1, RO60, BAG1, PTCD3, NUDCD2, SGTA, ANAPC13, SNRPD3, FXN, CLTB, NCS1, DNAJC21, MATR3, HNRNPU, MAP4, MAP7D1, VAPA, ETFB, RANBP1, COX4I1, HNRNPDL, LRRFIP1, CKAP5, SYAP1, VBP1, HIBADH, PSME3IP1, RIPK2, HPRT1, GADD45GIP1, PRPF3, SNAP29, ZFYVE16, CCT7, CTCF, DDX39B, SUB1, SMTN, FUS, RPL4, TARDBP, CRIPT, PSMA6, S100A16, DENR, SPC24, SCAF11, BCL2L13, GRWD1, UBE2G1, SHFL, TXNDC17, PRPF40A, SLC25A5, SACK1G, EIF5A, RPS7, ICOSLG, SNRNP200, RNMT, PTGES3, LTA4H, GCSH, NIPSNAP1, GOLGA2, CPSF6, DHX38, PPM1B, PPP1R12A, CARHSP1, DDX46, UGGT1, ITGB1, HMGN2, PES1, SF3B5, DBI, PSMA7, FKBP7, LIMD1, SCP2, COPG1, CC2D1A, SCRIB, PAWR, INIP, EXOSC7, SUPT5H, PTMA, MARCKS, MRPL12, HMOX2, UPF2, EYA3, CCS, BAG3, PAK2, EIF3I, STAM2, EIF4A1, ENY2, ALDH2, NDUFAF2, DBNL, COPRS, ISCU, PJA2, PRDX4, GET3, PPP4R2, EMD, UQCC2, PSMD9, SRSF3, EPB41, RPL9, TSTD1, TBC1D10A, CNN3, NOTCH2, PIH1D1, SERPINB6, CHAMP1, SMNDC1, SLK, PPP2CB, CBL, SARNP, PRDX6, RAB7A, RBM25, HMG20A, PFAS, MAPRE1, SRA1, SRSF5, BUB3, FAM171A1, PSMD12, EPS15, GCFC2, DAZAP1, NDUFA7, UAP1, HABP4, GOLGA4, CTTNBP2NL, CNOT2, DPY30, NELFE, SAP18, MRPS5, SPA17, HSP90B1, SCAF4, RBM34, AFF4, ARK2N, CD44, PDLIM7, TOMM22, WIPF2, H1-0, ESYT1, TRIM44, NASP, REPS1, HSPA4, EIF4A3, PAPOLA, RBM17, LAMP2, GPATCH11, SRP14, MRPL52, MBD2, AKR1A1, PPID, LIMA1, GSR, API5, PAFAH1B2, SCAMP1, GSS, VARS1, SEC61B, YTHDF2, SPEN, MAPK1, YWHAH, VDAC2, MEF2D, PTMS, JUND, CDC42EP4, BCL7C, STX3, MZT2A, HYPK, MRPS35, GORASP2, NAP1L4, NIF3L1, PSMD3, ARCN1, PYGB, CCDC59, RPS24, TPP2, CCDC50, ATP5PD, TPD52, NIBAN2, NPLOC4, ARHGDIA, NME1, RPS9, NAP1L1, STAT1, HS1BP3, WBP4, ADSL, CETN3, AIMP1, LPP, KLC1, DLST, RBM33, ZC3H4, HEXIM1, SNRNP70, SNRPC, EXOSC4, RRP1, MRPS34, TAF10, NOC3L, GATAD2B, GPATCH4, NUP153, ANP32E, AP3S1, PSMD4, GLS, PCBP2, PPM1A, RPL31, HNRNPH3, IKBKG, TMX1, MSN, PXN, CETN2, SF3B2, VCL, TUFM, URI1, SOD2, QRICH1, FEN1, AXL, SWAP70, DYNC1I2, LSM14A, UBAP2, MAT2A, SPINDOC, NDUFAB1, RPL3, WBP11, PFDN2, MRTFB, AATF, NAA15, EIF3A, JUN, PPHLN1, MLF2, PCK2, RBM42, RPL17, SUGT1, CORO1C, C1orf50, ICAM1, PPIA, SRRT, USP14, DBNDD1, TUBB, WTAP, GSN, SRM, ATN1, LSM1, SRPRB, GPHN, TALDO1, TPD52L2, HELZ, PVR, CTSZ, DNAJC2, AKAP8, LSS, SIPA1, TMPO, SRRM2, LUZP1, MTDH, DSG2, EGR1, SCARB2, HNRNPR, CCT6A, SIPA1L1, FARSB, CALR, CDCP1, SDC4, CSDE1, RPL23A, ANLN, ENO1, VAT1, THTPA, RPS15, NCR3LG1, BAX, FAM168A, ATAD3A, PRP4K, STIP1, SEC24B, ESF1, TFAM, CTNNBL1, NUMA1, UTP14C, CMBL, NUDT5, GLRX3, UBQLN4, CIRBP, ANP32A, CHERP, RPS11, HNRNPA0, IK, PPP1R11, NCSTN, UBA6, BZW1, PFDN5, COPS3, MACF1, NME1-NME2, DYNC1H1, TOR1AIP1, ARPP19, GINS4, PFKM, EIF3E, AHNAK2, SRSF11, FUBP1, TKT, CROCC, PRKDC, RPS21, TPD52L1, YARS2, VAPB, SP100, BRD7, RGS10, SLC3A2, PHF10, UBR7, EIF3J, MED22, MED1, NUFIP2, RBM26, ZEB1, HNRNPH1, DCTPP1, NDUFA2, SAR1A, EFNB2, RPS19BP1, MPHOSPH10, CGN, TOM1, H1-10, SRSF2, RPL19, PSME3, RBM14, UBE2L3, ACADM, PSMA2, PDRG1, AHSA1, CARS1, SUMO1, ALMS1, DNMT1, CCDC9, HSPE1, H1-2, GPI, PSMF1, PHF23, PLS3, BLOC1S3, PNPT1, ADIRF, ADAR, ISCA2, RFX5, DNM1L, WDHD1, DDAH2, PTK2, VCP, HYOU1, CHTOP, UNC45A, EEF1D, MCM4, COX5A, PAIP1, PPP1R12C, TMOD3, TPR, CAPN1, ACTN4, OSBP, FAM120A, TIMCC, CNOT1, KIF5B, TNRC6B, HADH, CEP192, FARSA, EIF3D, TSSC4, SDF4, FOSB, SCAF1, GTF2B, SNAP23, PSMB1, PLEC, RPP25, ME2, DNLZ, MYO9B, TIMM8A, RPL5, FDX1, UIMC1, TRMT112, RANBP2, EIF5B, ENO2, MRPL39, SSNA1, SAE1, SLC12A2, HGH1, TMEM263, ACTR2, SKA3, CAAP1, YAP1, PGAM5, USP5, RBM8A, FKBP5, TBCE, COXFA4, EIF2S2, PFDN6, DECR1, LUC7L2, TRIP6, YLPM1, CIZ1, NAV3, CZIB, PEA15, ERP44, KRI1, NMD3, RPS18, LARS1, EIF4EBP2, VPS4B, ATF7, POLR2M, NDUFA8, MCM7, TRAP1, P4HB, DKC1, PRKCSH, ZFYVE19, QNG1, SSU72, GOLM1, PMPCA, YWHAB, CLIC1, DDX54, PTPN11, AK1, DDX23, MRPS27, CCDC12, LIN52, CNDP2, SRI, HSPH1, NACA, RACGAP1, PEBP1, PAF1, PDHB, SRSF7, RANGRF, OXCT1, TAF15, GTPBP4, SAP30BP, LAMB1, BOD1, SKP1, MED21, FAM162A, KLC2, CCT4, PML, ABCF2, HNRNPH2, HEBP1, CPPED1, PEX14, NUTF2, EZR, ABCF1, RPS14, CPNE3, LEMD3, APEH, TGOLN2, NDUFS5, HNRNPA2B1, DLD, WASF2, MPST, EIF6, ZC3H15, ELF1, CHAF1A, UPP1, TRA2A, TBCB, CORO7, FOSL1, CWC27, AMOTL2, OTUB1, ARL6IP5, ACAA2, PRKRIP1, NOP2, KRR1, TSR2, PNPO, GPKOW, PSMD5, DNAJB14, STIM1, CYCS, PRRC1, LSM14B, HSPA8, UBA1, TIMM9, CCDC137, POLR1C, RBM39, CLTA, PSMD1, SACK1H, PHF3, APP, RPLP1, IDH3A
Column: mmc4.xlsx-RKO-Symbol

Genes (988): SLC7A6OS, CAND1, SPATS2L, SUMO2, F11R, SUGT1, LEMD3, CREB1, SNX1, UBA2, TXLNA, CCDC50, ZC3H15, PPFIBP1, ARFIP1, LNPEP, PPP1R12A, MFAP1, METAP2, LARP4, CYB5A, BUD13, XRCC5, CBR1, CPNE3, M6PR, COL3A1, SRSF4, VIM, KIF15, GOLGA4, CWC25, PPP1CA, GPN1, PPT1, UQCRH, SEC23IP, FGFR1OP2, MRPL54, CRYAB, ABCF2, VAT1, CNOT3, MARK2, SUMF2, RABEP1, HNRNPH2, CGN, CLNS1A, SLC1A5, GADD45GIP1, PPP1R8, STX3, CAP1, EEF1B2, PFDN2, RFX5, CALCOCO2, SRP54, MEA1, PSMC4, TACC3, FILIP1L, WAC, HABP4, AP2A1, RBM12B, VDAC2, FTH1, CWC15, CHMP2A, MSRB3, ERCC6L, CPD, DDX6, YTHDF2, DAB2, CADM4, SRSF9, SCAF4, PRR15, NAPG, SCAF11, ACAA1, PALM2AKAP2, COPA, RRP15, PSMD11, SCRIB, UTP14C, HMGA1, SAFB2, ARG2, CNOT2, MCM2, KIAA1143, GYG1, PSMD3, DPY30, TOM1L2, FARSA, C9orf78, SHFL, CETN3, PTGES2, RNF214, PPP1R35, ELAC2, SAP30BP, FSTL1, WASL, SF3B2, NUP42, MARCKSL1, UGP2, UBE2C, TXLNG, TCEAL4, DARS1, RANBP2, QDPR, PDCD6, TPM4, TOLLIP, UGGT1, FAM114A1, TNNC1, TSSC4, GCFC2, RPS6, ANAPC13, ARL6IP5, RELCH, TFG, H1-2, RAI1, DBNL, NOL7, NUCLEOLIN, KNOP1, ORC2, ADD3, NFU1, PODXL2, AGRN, RPLP2, ANLN, SYF2, DIABLO, TERF2IP, GPATCH11, PDS5B, CCDC85C, RABGAP1L, ASAH1, CHMP5, PIN4, PODXL, HMGN2, NASP, PRPF4, DPP3, PALMD, PABPN1, CAV1, PFDN5, DBN1, CCNB1, MPHOSPH10, KGD4, RAI14, ADAM17, ALMS1, TSC22D4, CTNNB1, RNF113A, ATF7IP, TSC22D1, BZW1, AKT1S1, FAM168A, NDUFV3, U2SURP, SETD7, CHCHD5, CAST, ZWINT, TXNDC12, H1-1, EPB41L2, SNX2, AATF, HNRNPH3, CORO1B, EIF3M, UBE2M, AGFG1, ESD, BIN1, RBBP8NL, DNM1L, SMC3, TOX4, CC2D1B, DYNC1LI2, DRAP1, TFIP11, CHMP2B, AFF4, RRP36, SNRPC, FAM107B, IWS1, YARS1, BRD4, PPP6R1, TAF15, EFHD2, CD36, GNL1, NIN, SPC24, RRM2, ANAPC16, TMA7, RNASET2, FIS1, LUZP1, KIF2C, PFDN6, DNAJB11, CDK12, UCHL3, MED4, RCN3, DHX38, GOLM1, PUM2, CLTA, GPALPP1, TRIP11, FHL3, CRIPT, ADD2, NFATC2IP, MACF1, TBC1D10B, ACTN1, PELP1, CRACD, MRPL52, CAPNS1, SLC39A6, SART1, TK1, GTF2F1, TCF3, SPECC1, GMFB, CACUL1, CPOX, CLSPN, DTNBP1, ZFYVE16, PKN2, TIMM13, PHRF1, TRIOBP, NELFE, C1orf50, MZT2A, NUP62, MTCL1, CARS1, OPTN, RFC4, THOC2, BAG3, CDC42EP4, BTF3, EFCAB14, THYN1, C1orf122, MED1, YBX2, CHTF8, SRXN1, BLM, RNF181, EEF1D, ASS1, MAP4K4, RBM6, QRICH1, RNF20, RTF2, NUP54, FAH, LTV1, GATC, RTN1, LRRFIP2, EPN2, DARS2, HMGN3, AIF1L, TACC2, PXN, DCPS, CDH6, SRPRB, SRM, GTF2B, CCT8, BCL2L13, CPSF3, ADI1, INIP, KIAA1671, MED22, DR1, MCM4, RGCC, PDLIM5, TIMM8B, CHCHD3, ARID1A, CAPRIN1, SLAIN2, PRKDC, SET, PATL1, ACBD7, HNRNPUL1, SDC1, ICAM1, UQCC2, SORD, H1-4, BCL2L1, TACC1, PPP1CC, STAM2, PNP, NUP214, PTGFRN, PHB2, GAPVD1, MAP7, PDCD5, GTF2F2, ADAM9, GTF2E1, PBXIP1, DDX54, TIPRL, PPID, SAP18, CDCA3, STUB1, CTTNBP2NL, WBP4, EIF4G1, POMP, NHSL1, CXADR, UBE2K, C1QBP, VAMP2, KIAA1191, RABIF, RAMAC, WBP11, ENY2, CCDC124, DFFA, ATN1, NRF1, EYA3, TEX264, SLC2A1, POLDIP2, BCAR1, PHACTR4, AKAP13, FAM162A, ALDH9A1, MBD2, SQSTM1, DHFR, PCBP2, C1orf198, MAP7D2, FIP1L1, MRTFB, FXR1, LRRC47, SLC4A1AP, MPHOSPH6, SLC9A6, ZCCHC8, LAMP1, CSDE1, PSAP, CCDC97, SDE2, LLPH, POLR3G, FDX1, ADRM1, RPN1, PGM2, PSMG1, CHCHD4, CREBBP, NT5E, HMGA2, HSPB8, GOLGA3, DCUN1D1, SDC4, TFAM, RAB6A, CCDC137, RAD23A, DDX21, PAIP2B, PSMC3, VGLL4, PPP1R11, NDUFA13, BLOC1S2, YAP1, AVEN, OGFR, MKI67, TMEM109, MLLT11, RPL30, NUSAP1, KIF1B, BZW2, BOD1L1, FAF2, TAF7, YBX1, ARID1B, SSR4, PRCC, SAMHD1, KARS1, BCL9, ZYX, SNX12, CAPZB, DIDO1, NUFIP2, POLE3, DIAPH1, POLDIP3, GOLGA5, NENF, FNBP4, HNRNPDL, RTF1, MAPK1IP1L, PRMT1, SSNA1, OTUB1, NAP1L1, MBNL1, RIF1, ANXA6, LUC7L3, PYGB, BOLA2, TAF10, TTLL12, TGOLN2, FAM50A, EIF2A, ATP6V1E1, SYAP1, SYNPO, SRA1, PVR, UBQLN1, GCSH, SUPT16H, HTRA2, SRRM2, L1CAM, CRB2, UBQLN2, SCEL, VILL, ASNSD1, RNPEP, SMC2, EHMT1, C19orf25, PJA2, CLIP1, MTAP, CTTN, UBAP2L, SMNDC1, ATF1, ACIN1, TRAFD1, MAP4, TSN, ARHGEF1, ALCAM, SRSF1, SCD5, EIF1, GPRIN1, MTHFR, GGCT, CEP170B, RNF114, NID2, TOP1, CRYZ, INPPL1, ICOSLG, EMC10, ZC3H18, RABL6, ARFGAP2, SH3BGRL3, PLOD1, H1-3, BOLA1, PSMF1, NUDT21, PHAX, EPB41L1, COG2, WBP2, RCN1, GINS3, BLOC1S3, MIA3, CHTOP, COPG1, ISY1, TRIM44, TFAP4, MMP14, TUFT1, CDC42EP3, PPP1CB, HEXIM1, NDUFS4, MRPL34, DOHH, PSMB2, ENO2, ZNF143, CSNK2A2, DNAJC21, AP3M1, LSM14B, FSAF1, UBQLN4, IDH1, LIMCH1, CHAF1B, RNASEH2C, LRRFIP1, FOSL1, PABIR2, SNAPIN, BAG1, CAD, MED10, PRRC2A, PYGO2, RAB21, NDUFS6, NHP2, NCS1, METTL14, CEP170, RNPS1, ENAH, PPP2CB, NRBF2, C1orf52, RPL22, MAGED2, YBX3, MECP2, XAGE2, EGFR, THUMPD1, STX8, MYO9B, CKS1B, CHMP1A, PLXNB2, PSMD8, PRRC2B, AMPD2, OXR1, TRAP1, H1-5, GINS4, PAIP2, DBNDD1, RECQL, SEC13, RWDD1, EPN1, USP6NL, TOMM22, SPA17, COBLL1, LUC7L, RBBP4, ARF4, RPP25, NDE1, MRFAP1, ZFYVE19, PLIN2, DDX23, ISCA2, LGALS1, CHAMP1, PXDN, CDC26, DNASE2, PDRG1, MRPL50, PPIL3, NUP98, ADK, PRCP, POLR2I, CENPF, CCT6A, CLIP2, SON, NES, TARDBP, SDHA, NFYB, CLTB, PNISR, CISD1, LYPLA1, RPL21, SDF4, ZNF148, EIF4EBP2, SPTY2D1, SCOC, MXRA7, ATP5IF1, H1-10, KDM3B, MRPL41, NCOR1, RIMOC1, WRNIP1, SNAP23, DNAJC12, IGFBP3, CNPY4, ECI2, ZNRD2, MCFD2, RRP1B, POLR2D, FN1, ARPP19, NCOA6, GPHN, IFI16, CETN2, EIF2B4, SPAG7, PTPRJ, FKBP15, NDUFS3, SEZ6L2, FAM3C, CDK1, LYSMD2, MAT2A, HSBP1, CDH3, TIMM8A, DDX50, HEXIM2, SERPINE1, RRS1, TBCE, DAG1, DEK, GPATCH8, DSP, ATP5F1D, POR, CBFB, SYNRG, NELFB, CEP43, CC2D1A, PSMD4, SAFB, FOSL2, EIF2S1, LSS, ZGPAT, UBE4B, NCR3LG1, EIF2AK2, E2F4, SRI, CHMP4C, RPS15A, UQCRB, PYGL, RBMS2, PPHLN1, WIPF2, PPP3CA, UBL4A, CUEDC1, CCDC12, MAN2B1, SNRNP27, GSKIP, TNS3, PEX14, HS1BP3, DDX39A, ENG, MRPL47, ZRANB2, CHMP4A, CBX5, CCDC91, H1-0, PDLIM2, DUT, EIF4ENIF1, CAAP1, S100A16, JUND, GOLGA2, NIPSNAP1, RBM3, UBE2O, BAD, ITGAV, TMEM237, EDF1, NOLC1, CDK5RAP3, ANKHD1, CPSF1, SZRD1, SLC25A5, BYSL, ZPR1, SEC16A, MFF, IGBP1, RSL1D1, DACH1, PTMA, SIKE1, STX6, RSRC2, CD2BP2, TIMCC, POLR1G, CHERP, UBAP2, PACSIN3, PPP2R2A, WDHD1, BMP2K, ZNF593, HYPK, BSG, BSDC1, GTF3C4, LRPAP1, FUS, SRSF5, MPHOSPH8, FAM32A, ALYREF, TNRC6B, NAA50, KPNA3, EWSR1, SCAMP3, DLGAP4, SNRPE, G3BP2, ATP6AP1, CIRBP, SRRT, SUPT6H, CCAR1, NEXN, RPS28, NDUFA2, STX12, SCAF8, EIF4EBP1, PTPN1, EIF1AD, PPIH, TSC22D2, NUMA1, UPF2, DPP9, AKAP8, SUGP1, CTCF, ENSA, BLVRA, GOLIM4, SPINDOC, CHAF1A, NAGK, SLC39A10, NUP35, CUL4B, NIBAN2, DNAJA1, BID, AFTPH, CTSB, H2BC26, ADSS2, JUN, ZNF207, RAB14, GRHPR, PITPNB, NRGN, DIP2B, TUBB6, TBC1D5, ATXN2L, SLC12A2, CACNA2D1, CAPZA1, RWDD4, WWTR1, RPL29, C12orf43, RAB8A, RAVER1, LAMTOR1, CIZ1, MYG1, PPP1R14B, BTF3L4, LTA4H, RPL38, COPRS, WDR44, BCL7C, VARS1, DNMT1, SLC38A10, UBFD1, RPS24, SRSF2, PDAP1, POLR2M, HIRIP3, HOOK3, MRPS5, PQBP1, COPZ1, LIN7C, PRPF31, RPS14, ABLIM1, ZC3H8, PFDN4, LARP4B, SERBP1, GSR, CROCC, EPCAM, ABCF1, OCIAD1, ATAD3A, MORF4L2, BOP1, GMNN, TDRP, MAGED1, UAP1, NSRP1, DNAJB6, ZDHHC5, DDB1, CD47, NOPCHAP1, DSG2, CCDC9, ATRX, PCBD1, CDC42EP1, PSME3IP1, MRPS34, SSH1, EHD1, CCDC9B, TMEM263, LAMA4, RPL6, RPS21, AIP, HMGN1, EIF4H, NOP14, NOP58, FOSB, MRPL40, CARS2, CD44, COA7, CYCS, ACAD9, ESYT1, SOX17, PRRC1, EIF4B, IKBKG, TPD52, RAB11FIP1, FHL2, COA4, PCNP, ARK2N, RCN2, TPD52L1, ATP6V1B2, HADH, PRRC2C, TMED10, GRIPAP1, PFN2, GCC2, LZIC, PRR14L, RNH1, FLYWCH2, PAWR, CASC3, ZNF644, PRPF6, ROBO1, LBH, AKAP12, DNAJB2, BCL9L, BICD2, CBL, URM1, PES1, COLGALT1, SIPA1L1, BORA, UIMC1, TMF1, DDX19A, PACSIN2, G6PD, DNAJB14, CDV3, TOR1AIP1, FKBP9, OTUD4
Column: mmc4.xlsx-VENN-downregulated-protein

Paper: PMC8313754 (part 3 of 4)
